Paper: PMC7057104
Gene lists read by software from the paper's tables and supplementary files (Rummagene). Names were converted to human gene symbols, whatever the organism studied; row order is not kept.

Column: MGG3-8-e1117-s002.xls-Supplementary_Table_1-Unnamed_1
Caption: to capture exon regions of 792 genes associated with common inherited eye diseases (Table **S1**)  Click here for additional data file
Genes (778): ABCA3 ABCA4 ABCB6 ABCC2 ABCC6 ABHD12 ABHD5 ACBD5 ACD ACO2 ACTA1 ACTA2 ACTB ACTG1 ACVRL1 ADAM9 ADAMTS10 ADAMTS17 ADAMTS18 ADAMTSL4 ADAR ADGRA3 ADGRV1 ADIPOR1 AFG3L2 AGBL5 AGK AGPS AGRN AGXT AHI1 AIPL1 ALDH18A1 ALDH1A3 ALDH3A2 ALMS1 ANAPC1 ANO10 ANO5 ANTXR1 AP3B1 AP4M1 AP5Z1 APC APTX ARL13B ARL2BP ARL3 ARL6 ARMS2 ARSB ARSL ASAH1 ASB10 ASPM ASRGL1 ATF6 ATL1 ATM ATP13A2 ATP1A3 ATP2C1 ATP6V0A2 ATP7A ATP7B ATXN10 ATXN7 AUH B3GALNT2 B3GLCT B4GALNT1 B4GAT1 B9D1 BAP1 BBIP1 BBS1 BBS10 BBS12 BBS2 BBS4 BBS5 BBS7 BBS9 BCOR BEST1 BFSP1 BFSP2 BLM BLOC1S3 BLOC1S6 BMP4 BRAF C19orf12 C1QTNF5 C2 C3 C9 CA4 CABP4 CACNA1F CACNA2D4 CAPN3 CAPN5 CAV1 CAV3 CBS CC2D2A CCM2 CDH23 CDH3 CDHR1 CDK5RAP2 CEP135 CEP152 CEP164 CEP250 CEP290 CEP41 CERKL CFAP410 CFAP418 CFB CFH CFI CFL2 CHAT CHD7 CHM CHMP1A CHMP4B CHN1 CHRDL1 CHRNG CHST6 CIB2 CISD2 CLCN7 CLN3 CLN5 CLN6 CLN8 CLRN1 CNBP CNGA1 CNGA3 CNGB1 CNGB3 CNNM4 CNTN1 COASY COL11A1 COL11A2 COL18A1 COL2A1 COL3A1 COL4A1 COL4A4 COL4A5 COL6A2 COL6A3 COL8A2 COL9A1 COL9A2 COLEC11 COLQ COX10 COX15 COX7B CPAP CPLANE1 CRB1 CREBBP CRPPA CRX CRYAA CRYAB CRYBA1 CRYBA2 CRYBA4 CRYBB1 CRYBB2 CRYBB3 CRYGB CRYGC CRYGD CRYGS CSPP1 CST3 CTC1 CTDP1 CTNNA1 CTSA CTSD CTSF CUBN CX3CR1 CYLD CYP1B1 CYP27A1 CYP2U1 CYP4V2 CYP7B1 DAG1 DBH DCN DDHD2 DDX59 DHCR7 DHDDS DHODH DHX38 DMD DMPK DNA2 DNAJC19 DNAJC5 DNM2 DOK7 DRAM2 DRD5 DTHD1 DTNBP1 DYSF EBP EDARADD EDN3 EDNRB EEF2 EFEMP1 EFEMP2 ELOVL4 ELP1 EMC1 EMD EP300 EPG5 EPHA2 ERCC1 ERCC2 ERCC3 ERCC6 ERCC8 ERLIN2 ESCO2 EXOSC2 EXOSC3 EYS FA2H FAM161A FBLN5 FBN1 FBN2 FGF10 FGFR1 FGFR2 FGFR3 FHL1 FKRP FKTN FLNA FLVCR1 FMR1 FOXC1 FOXE3 FOXL2 FRAS1 FREM1 FREM2 FRMD7 FSCN2 FTL FUCA1 FYCO1 FZD4 GABRB1 GALC GALE GALK1 GALNS GALT GBA1 GBA2 GCM2 GCNT2 GDF2 GDF3 GDF6 GFAP GFER GJA1 GJA3 GJA8 GJB2 GLB1 GM2A GMPPB GNAS GNAT1 GNAT2 GNB3 GNPAT GNPTG GNS GP1BA GPR143 GPR179 GRHPR GRIP1 GRK1 GRM6 GRN GUCA1A GUCA1B GUCY2D GUSB HARS1 HCCS HDAC8 HESX1 HEXA HFE HGD HGSNAT HK1 HMCN1 HMGB3 HMX1 HOGA1 HPD HPS1 HPS3 HPS4 HPS5 HPS6 HSF4 HSPD1 HSPG2 HTRA1 HYAL1 HYCC1 IARS2 IDH3B IDS IDUA IFT140 IFT172 IFT27 IFT38 IGBP1 IKBKG IMPDH1 IMPG1 IMPG2 INPP5E INVS IQCB1 IRF6 ITGA2B ITGA7 ITGB3 ITM2B ITPR1 JAG1 JAM3 KCNC3 KCND3 KCNH2 KCNJ10 KCNJ13 KCNJ2 KCNQ1 KCNV2 KCTD7 KDM6A KERA KIAA1549 KIF11 KIF1A KIF21A KIF5A KIF7 KIFBP KIT KIZ KLHL7 KMT2D KRAS KRT12 KRT3 LAMA1 LAMA2 LAMA3 LAMB2 LAMB3 LAMC2 LARGE1 LCA5 LCAT LIM2 LMNA LMX1B LONP1 LOXL1 LRAT LRIT3 LRMDA LRP5 LRPAP1 LTBP2 LTBP4 LYST LZTFL1 MAB21L2 MAF MAK MAN2B1 MANBA MAP2K1 MAPKAPK3 MAPT MARS2 MC1R MCOLN1 MCPH1 MERTK MFN2 MFRP MFSD8 MID1 MIP MITF MKKS MKS1 MLPH MMACHC MPZ MRE11 MSH2 MSMO1 MSTN MT-ATP6 MT-ND1 MTM1 MTPAP MTRFR MVK MYH11 MYH7 MYLK MYO7A MYOC MYOT NAA10 NAGLU NBAS NDP NEB NEK2 NEU1 NEUROD1 NF2 NFIX NHP2 NHS NIPA1 NIPBL NMNAT1 NOD2 NOP10 NOTCH2 NPC1 NPC2 NPHP1 NPHP3 NPHP4 NR2E3 NR2F1 NRAS NRL NSD1 NTF4 NYX OAT OCA2 OCRL OFD1 OPA1 OPA3 OPN1LW OPN1MW OPN1SW OPTN OR2W3 OSTM1 OTX2 P3H2 PABPN1 PANK2 PAX2 PAX3 PAX6 PCARE PCDH15 PCYT1A PDE6A PDE6B PDE6C PDE6G PDE6H PDK3 PDZD7 PEX1 PEX10 PEX11B PEX12 PEX13 PEX14 PEX16 PEX2 PEX26 PEX5 PEX6 PEX7 PGK1 PHF6 PHOX2A PHYH PIGL PIK3R1 PIKFYVE PITPNM3 PITX2 PITX3 PKP1 PLA2G5 PLA2G6 PLEC PLG PLK4 PLOD1 PNPLA6 POC1B POLG POLG2 POLR1C POMGNT1 POMGNT2 POMK POMT1 POMT2 PORCN PPT1 PRCD PRDM13 PRDM5 PRIMPOL PRKCG PRKG1 PROM1 PRPF3 PRPF31 PRPF4 PRPF6 PRPF8 PRPH2 PRPS1 PRSS56 PRX PTCH1 PTCH2 PTH PTPN11 PXDN PYCR1 RAB18 RAB27A RAB28 RAB3GAP1 RAB3GAP2 RAD21 RAF1 RARB RARS2 RAX RAX2 RB1 RBP3 RBP4 RCBTB1 RD3 RDH11 RDH12 RDH5 RECQL4 REEP1 RGR RGS9 RGS9BP RHO RIMS1 RLBP1 RNASEH1 ROBO3 ROM1 RP1 RP1L1 RP2 RP9 RPE65 RPGR RPGRIP1 RRM2B RS1 RTN2 RTN4IP1 RXYLT1 RYR1 SAG SALL1 SALL4 SCN4A SDCCAG8 SELENON SEMA3E SEMA4A SEPSECS SETX SF3B4 SGCA SGCB SGCD SGCG SHH SHOX SIL1 SIX6 SLC16A12 SLC24A1 SLC24A5 SLC25A4 SLC25A46 SLC26A4 SLC2A10 SLC33A1 SLC45A2 SLC4A11 SLC4A4 SLC7A14 SLITRK6 SMAD3 SMC1A SMOC1 SMPD1 SNAI2 SNRNP200 SNX10 SOD2 SOS1 SOX10 SOX2 SPATA7 SPG11 SPG7 SPINK5 SPP2 SPTBN2 STIL STK11 STRA6 STS SURF1 SYNE1 SYNE2 SYT14 TACO1 TACSTD2 TAT TBC1D20 TBX1 TCAP TCF4 TCIRG1 TCOF1 TCTN1 TCTN2 TCTN3 TDRD7 TEAD1 TERT TFAP2A TFAP2B TGFB2 TGFB3 TGFBI TGFBR1 TGFBR2 TGM6 TIMM8A TIMP3 TINF2 TLR2 TLR4 TMEM126A TMEM138 TMEM216 TMEM231 TMEM237 TMEM67 TNFRSF11A TNFSF11 TNNT1 TNXB TOPORS TP63 TPM2 TPM3 TPP1 TREX1 TRIM32 TRIM37 TRNT1 TRPM1 TRPV4 TSC1 TSC2 TSEN2 TSEN34 TSEN54 TSPAN12 TTBK2 TTC21B TTC8 TTLL5 TTN TTR TUB TUBA8 TUBB3 TUBGCP4 TUBGCP6 TULP1 TWIST1 TYR TYRP1 UBIAD1 UCHL1 UNC119 UROD USH1C USH1G USH2A VAX1 VCAN VHL VIM VRK1 VSX1 VSX2 WASHC5 WDPCP WDR19 WDR36 WFS1 WHRN WRAP53 WRN WWOX XPA XPC ZEB1 ZFYVE26 ZFYVE27 ZNF335 ZNF408 ZNF423 ZNF469 ZNF513 ZNF644
